Source: Rummagene, which extracts columns of genes from supplementary tables. Genes are given as human symbols even where the study used another organism, and not in the table's order.

Genes (10): MAX, NF1, RET, SDHA, SDHAF2, SDHB, SDHC, SDHD, TMEM127, VHL
Column: fendo-06-00126.nxml--Gene
Caption: on clinical expertise, including clinical signs, the biochemical phenotype, and symptoms (Figure 2; Table **1**)  Clinical and genetic features of the most frequent pheochromocytomas and paragangliomas-related syndromesMEN2AMEN2BVHLNF1PGL1PGL2PGL3PGL4

Genes (7): NF1, RET, SDHAF2, SDHB, SDHC, SDHD, VHL
Column: fendo-06-00126.nxml--Syndrome

Paper: PMC4538298
